Paper: PMC5541708
Source: Rummagene, which extracts columns of genes from supplementary tables. Genes are given as human symbols even where the study used another organism, and not in the table's order.

Column: oncsis201756a.nxml--Unnamed_1
Caption: X and P tumors, with roles in angiogenesis/metastasis, inflammation, M1/M2 macrophage transition and proliferation (**Table 2**)  Common upregulated and downregulated human genes in tumors generated with either X or P irradiated cellsGene abbreviationKRT16SERPINB3CAPNS2GRHL3CSTBPRSS27TLE4TMPRSS11DPGLYRP3RASGRP1ENDOUMETRNLS100A8S100A9A2ML1HCN2CHST2ABCG1HPGDBNIPLPPP2R2CKLK8GJB6EEF1A2EPHA4GAS7DSG1PDZK1IP1TMPRSS11AFLRT2C12orf36FRMPD1TMEM45ALIPKCTC-490G23.2HOPXPLIN2SDR9C7STXBP5-AS1ARRDC4FRYFAM25ASCELGJB2UNC5B-AS1RP11-21B23.2SPRR1BNAV3SLC10A6RP11-275I14.4RP11-356I2.4C9orf169RP11-321G12.1LINC01094OR7E62PFAM3DSMIM5FBXL16RP11-783K16.5KCNK7FAM25HPWI2-85898F10.1IVLTCN1KLHL4LRRC7RP11-557H15.3TSHZ2OLFM2ADH7
Genes (56): A2ML1, ABCG1, ADH7, ARRDC4, BNIPL, CAPNS2, CHST2, CSTB, CYSRT1, DSG1, EEF1A2, ENDOU, EPHA4, FAM25A, FAM3D, FBXL16, FLRT2, FRMPD1, FRY, GAS7, GJB2, GJB6, GRHL3, HCN2, HOPX, HPGD, IVL, KCNK7, KLHL4, KLK8, KRT16, LIPK, LRRC7, METRNL, NAV3, OLFM2, PDZK1IP1, PGLYRP3, PLIN2, PPP2R2C, PRSS27, RASGRP1, S100A8, S100A9, SCEL, SDR9C7, SERPINB3, SLC10A6, SMIM5, SPRR1B, TCN1, TLE4, TMEM45A, TMPRSS11A, TMPRSS11D, TSHZ2
